Paper: PMC13781717
Source: Rummagene, which extracts columns of genes from supplementary tables. Genes are given as human symbols even where the study used another organism, and not in the table's order.

Column: DataSheet1.docx-2-Target_reagent
Genes (5): MRC1, NPC2, TJP1, CD86, CD68

Column: Table2.xlsx-S9-Unnamed_5
Genes (195): IER2, CFD, CXCL12, LPAR6, MS4A4A, PHGR1, FCGR2B, ZFHX3, DNAJB1, BTG1, LGALS4, GADD45B, JAML, SRGN, PPA1, FCER1A, TYMP, CREM, MT-CYB, MPEG1, C1QC, SPINK4, ADORA3, FOSB, LGMN, GUCA2B, S100A12, LGALS3, RPL37A, BSCL2, RNASE1, NAGK, RPL23, CCL3, EMP2, HLA-DQB1, ATP6V0D2, SOD2, GUCY1A1, NENF, FCGRT, LITAF, ANKRD22, NCF4, LILRA5, FOLR2, COTL1, HLA-DQA2, DRAM2, GK, FXYD3, S100A13, WWP1, PSME2, HLA-DMA, DAB2, GNAS, LDHA, GPR34, SERPINA1, FABP5, SGK1, RNASE6, F13A1, TSPAN4, PSAP, ACTB, COXFA4L3, RB1, NPC2, HEXA, CD99, PDK4, KLF2, QPRT, SLC40A1, FOS, LILRB5, B2M, PLAAT3, PAQR7, HLA-DPB1, RPL6, JUN, PRXL2A, S100A8, PLTP, HLA-DMB, CA1, SLC18B1, HPGDS, CD200R1, RPS23, MGAT4A, VSIG4, HLA-DRB5, CD74, NUPR1, EREG, MAF, HSPA1A, GBP5, ZG16, ARPC2, PRKACB, HLA-C, EIF4A2, DNASE1L3, WARS1, GBP1, CCL4L2, LYPD8, RPL27A, HSPA1B, TCF4, BTG2, CCL3L1, AKR1B1, STAT1, CLEC10A, TNF, ALDH1A1, CST3, ZFP36L2, STMN1, CALM1, RPL31, BCL2A1, MMP12, ZBTB4, PLCB2, PECAM1, GLIPR2, GATM, HLA-A, LCP1, FCN1, POMP, ARAP1, LY86, NAGLU, TMIGD3, PLA2G15, FABP1, SERPINF1, OTOA, HLA-DPA1, MS4A6A, SIGLEC1, STAB1, LTC4S, FCGR3A, KCTD12, S100A9, RPS20, RPS10, EGR1, ATF3, GPNMB, NRG1, BLNK, MT-ND1, HSD17B14, FAM53B, SLC16A10, RPL19, GRN, FILIP1, IL7R, UBB, CTSZ, C1QA, CD44, ZFP36L1, GUCA2A, RPL36A, MT-CO3, MT1G, ISG20, AXL, G0S2, A2M, ANKH, TIMP1, IGF1, METTL27, CD163L1, FRMD4B, EGR2, SHMT1, CCL4, CKB, VAMP5, PYY, SELENOP
